Paper: PMC11253764
Gene lists read by software from the paper's tables and supplementary files (Rummagene). Names were converted to human gene symbols, whatever the organism studied; row order is not kept.

Column: jitc-12-7.nxml-Table_1-Gene_name
Genes (20): AICDA, ANXA1, ATG12, BST1, C6, CASP10, CCR7, CCRL2, CD55, CD9, CXCR6, HLA-DRB3, IL17RB, IL33R, LTB, MUC1, NCAM1, S100A8, SH2D1B, TAPBP

Column: jitc-12-7.nxml-Table_2-Gene_name
Genes (19): ATG12, BAGE, C8G, CAMP, CCL2, CD209, CMA1, CT45A1, CTSL, CXCL16, F13A1, IFNA7, IL1RAPL2, IL6, IL7, MARCO, MRC1, PMCH, SPA17

Column: jitc-12-7-s001.xlsx-Supp_2_-_Housekeeping_Genes-Probe_Name
Genes (40): ABCF1, AGK, ALAS1, AMMECR1L, CC2D1B, CNOT10, CNOT4, COG7, DDX50, DHX16, DNAJC14, EDC3, EIF2B4, ERCC3, FCF1, G6PD, GPATCH3, GUSB, HDAC3, HPRT1, MRPS5, MTMR14, NOL7, NUBP1, POLR2A, PPIA, PRPF38A, SAP130, SDHA, SF3A3, TBP, TLK2, TMUB2, TRIM39, TUBB, USP39, ZC3H14, ZKSCAN5, ZNF143, ZNF346

Column: jitc-12-7-s001.xlsx-Supp_6_-_IPA_Annotation-Symbol
Genes (671): A2M, ABCB1, ABL1, ADA, ADGRE5, ADORA2A, AICDA, AIRE, AKT3, ALCAM, AMBP, ANP32B, ANXA1, APOE, APP, ARG1, ARG2, ATF1, ATF2, ATG10, ATG12, ATG16L1, ATG5, ATM, AXL, BAGE, BATF, BAX, BCL10, BCL2, BCL2L1, BCL6, BID, BIRC5, BLK, BLNK, BMI1, BST1, BST2, BTK, BTLA, C1QA, C1QB, C1QBP, C1R, C1S, C2, C3, C3AR1, C4BPA, C5, C6, C7, C8A, C8B, C8G, C9, CAMP, CARD11, CARD9, CASP1, CASP10, CASP3, CASP8, CCL1, CCL11, CCL13, CCL14, CCL15, CCL16, CCL17, CCL18, CCL19, CCL2, CCL20, CCL21, CCL22, CCL23, CCL24, CCL25, CCL26, CCL27, CCL28, CCL3, CCL3L1, CCL4, CCL5, CCL7, CCL8, CCND3, CCR1, CCR2, CCR3, CCR4, CCR5, CCR6, CCR7, CCR9, CCRL2, CD14, CD160, CD163, CD164, CD180, CD19, CD1A, CD1B, CD1C, CD1D, CD1E, CD2, CD200, CD207, CD209, CD22, CD24, CD244, CD247, CD27, CD274, CD276, CD28, CD33, CD34, CD36, CD37, CD38, CD3D, CD3E, CD3G, CD4, CD40, CD40LG, CD44, CD46, CD47, CD48, CD5, CD53, CD55, CD58, CD59, CD6, CD63, CD68, CD7, CD70, CD74, CD79A, CD79B, CD80, CD81, CD83, CD84, CD86, CD8A, CD8B, CD9, CD96, CD99, CDH1, CDH5, CDK1, CDKN1A, CEACAM1, CEACAM6, CEACAM8, CEBPB, CFB, CFD, CFI, CFP, CHIT1, CHUK, CKLF, CLEC4A, CLEC4C, CLEC5A, CLEC6A, CLEC7A, CLU, CMA1, CMKLR1, COL3A1, COLEC12, CR1, CR2, CREB1, CREB5, CREBBP, CRP, CSF1, CSF1R, CSF2, CSF2RB, CSF3, CSF3R, CTAGE1, CTCFL, CTLA4, CTSG, CTSH, CTSL, CTSS, CTSW, CX3CL1, CX3CR1, CXCL1, CXCL10, CXCL11, CXCL12, CXCL13, CXCL14, CXCL16, CXCL2, CXCL3, CXCL5, CXCL6, CXCL8, CXCL9, CXCR1, CXCR2, CXCR3, CXCR4, CXCR5, CXCR6, CYBB, CYFIP2, CYLD, DDX43, DEFB1, DMBT1, DOCK9, DPP4, DUSP4, DUSP6, EBI3, ECSIT, EGR1, EGR2, ELANE, ELK1, ENG, ENTPD1, EOMES, EP300, EPCAM, ETS1, EWSR1, F12, F13A1, F2RL1, FADD, FAS, FCER1A, FCER1G, FCER2, FCGR1A, FCGR2A, FCGR2B, FEZ1, FLT3, FLT3LG, FN1, FOS, FOXJ1, FOXP3, FPR2, FUT5, FUT7, FYN, GATA3, GNLY, GPI, GTF3C1, GZMA, GZMB, GZMH, GZMK, GZMM, HAMP, HAVCR2, HCK, HLA-A, HLA-B, HLA-C, HLA-DMA, HLA-DMB, HLA-DOB, HLA-DPA1, HLA-DPB1, HLA-DQA1, HLA-DQB1, HLA-DRA, HLA-DRB3, HLA-DRB4, HLA-E, HLA-G, HMGB1, HRAS, HSD11B1, ICAM1, ICAM2, ICAM3, ICAM4, ICOS, IDO1, IFI16, IFI27, IFI35, IFIH1, IFIT1, IFIT2, IFITM1, IFITM2, IFNA17, IFNA2, IFNA7, IFNA8, IFNAR1, IFNAR2, IFNB1, IFNG, IFNGR1, IFNL1, IFNL2, IGF1R, IGF2R, IKBKB, IKBKE, IKBKG, IL10, IL10RA, IL11, IL11RA, IL12A, IL12B, IL12RB1, IL12RB2, IL13, IL13RA1, IL13RA2, IL15, IL15RA, IL16, IL17A, IL17B, IL17F, IL17RA, IL17RB, IL18, IL18R1, IL18RAP, IL19, IL1A, IL1B, IL1R1, IL1R2, IL1RAP, IL1RAPL2, IL1RN, IL2, IL21, IL21R, IL22, IL22RA1, IL22RA2, IL23A, IL23R, IL24, IL25, IL26, IL27, IL2RA, IL2RB, IL2RG, IL3, IL32, IL33R, IL34, IL36R, IL3RA, IL4, IL4R, IL5, IL5RA, IL6, IL6R, IL6ST, IL7, IL7R, IL9, ILF3, INPP5D, IRAK1, IRAK2, IRAK4, IRF1, IRF2, IRF3, IRF4, IRF5, IRF7, IRF8, IRGM, ISG15, ISG20, ITCH, ITGA1, ITGA2, ITGA2B, ITGA4, ITGA5, ITGA6, ITGAE, ITGAL, ITGAM, ITGAX, ITGB1, ITGB2, ITGB3, ITGB4, ITK, JAK1, JAK2, JAK3, JAM3, JAML, KIR3DL1, KIR3DL2, KIR3DL3, KIR3DS1, KIT, KLRB1, KLRC1, KLRC2, KLRD1, KLRF1, KLRG1, LAG3, LAIR2, LAMP1, LAMP2, LAMP3, LBP, LCK, LCN2, LCP1, LGALS3, LIF, LILRA1, LILRA4, LILRA5, LILRB1, LILRB2, LILRB3, LRP1, LRRN3, LTA, LTB, LTBR, LTF, LTK, LY86, LY9, LY96, LYN, MAF, MAGEA1, MAGEA12, MAGEA4, MAGEB2, MAGEC1, MAGEC2, MAP2K1, MAP2K2, MAP2K4, MAP3K1, MAP3K5, MAP3K7, MAP4K2, MAPK1, MAPK11, MAPK14, MAPK3, MAPK8, MAPKAPK2, MARCO, MASP1, MASP2, MAVS, MBL2, MCAM, MEF2C, MEFV, MERTK, MFGE8, MICA, MICB, MIF, MME, MNX1, MPPED1, MR1, MRC1, MS4A1, MS4A2, MSR1, MST1R, MUC1, MX1, MYD88, NCAM1, NCF4, NCR1, NEFL, NFATC1, NFATC2, NFATC3, NFATC4, NFKB1, NFKB2, NFKBIA, NLRC5, NLRP3, NOD1, NOD2, NOS2, NOTCH1, NRP1, NT5E, NUP107, OAS3, OSM, PASD1, PAX5, PBK, PDCD1, PDCD1LG2, PDGFC, PDGFRB, PECAM1, PIK3CD, PIK3CG, PIN1, PLA2G1B, PLA2G6, PLAU, PLAUR, PMCH, PNMA1, POLR1G, POU2AF1, POU2F2, PPARG, PPBP, PRAME, PRF1, PRG2, PRKCD, PRKCE, PRM1, PSEN1, PSEN2, PSMB10, PSMB7, PSMB8, PSMB9, PSMD7, PTGDR2, PTGS2, PTPRC, PVR, PYCARD, RAG1, REL, RELA, RELB, REPS1, RIGI, RIPK2, ROPN1, RORA, RORC, RPS6, RRAD, RUNX1, RUNX3, S100A12, S100A7, S100A8, S100B, SAA1, SBNO2, SELE, SELL, SELPLG, SEMG1, SERPINB2, SERPING1, SH2B2, SH2D1A, SH2D1B, SIGIRR, SIGLEC1, SLAMF1, SLAMF6, SLAMF7, SLC11A1, SMAD2, SMAD3, SMPD3, SOCS1, SPA17, SPACA3, SPINK5, SPN, SPO11, SPP1, SSX1, ST6GAL1, STAT1, STAT2, STAT3, STAT4, STAT5B, STAT6, SYCP1, SYK, SYT17, TAB1, TAL1, TANK, TAP1, TAP2, TAPBP, TARP, TBK1, TBX21, TCF7, TFE3, TFEB, TFRC, TGFB1, TGFB2, THBD, THBS1, THY1, TICAM1, TICAM2, TIGIT, TIRAP, TLR1, TLR10, TLR2, TLR3, TLR4, TLR5, TLR6, TLR7, TLR8, TLR9, TMEFF2, TNF, TNFAIP3, TNFRSF10B, TNFRSF10C, TNFRSF11A, TNFRSF11B, TPSAB1, UBC
